Paper: PMC8476490 (part 1 of 2)
Gene lists read by software from the paper's tables and supplementary files (Rummagene). Names were converted to human gene symbols, whatever the organism studied; row order is not kept.

Column: 41598_2021_98267_MOESM2_ESM.csv--Unnamed_7
Caption: The expression patterns of DEGs were compared among all cell-type clusters (Table **S1**)  Supplementary Information 2
Genes (1244): MEF2C, FSD1, FTL, TPR, IQCF6, C5orf46, TMSB10, SPATA19, TMEM225B, CFAP276, SETX, GLIPR1L1, CDKN2D, ARID2, TSPAN1, FUNDC2, MYADM, ACSL1, RASSF1, LYZ, LRRC39, EIF5B, SYCP3, FOSB, ID4, PLN, POM121L12, VCX2, INSL3, SH3BGRL, DNMT1, RNF148, H2AC1, FAM209A, PCBP1, PNMA5, FIP1L1, MFSD6L, EGFL7, KANSL1, ZNRF4, PRSS58, ISG15, TMEM106C, PRPS2, EXD2, ACSBG2, DHRS4, B2M, ZMIZ1, CSNK1G2, JUND, NCAPH, TMEM190, FCER1A, TEX19, DMRTB1, TXNDC2, TP53I13, RBM3, SRM, FAM216A, XYLT2, TUBB4B, MRPS9, HTRA1, UBQLN3, SAXO5, LYZL2, GYPC, SFRP1, SPANXN3, HLA-DQB1, ZMYND10, SYCP1, CDHR2, DNAI1, KANK2, SERPINE2, CXorf65, CCDC185, KRT13, POLR1B, PROK1, NFKBIA, S100A6, CD34, HLA-DRB5, EID1, PGBDF, LYAR, PRELID1, ANXA2, BIRC5, DIXDC1, B3GALT4, ADIG, SPMIP5, CFAP126, HORMAD1, FOS, IFI6, CST3, TOE1, NHERF2, TSHZ1, SIRT1, CT47B1, SPARC, CIMIP2A, ANKRD7, ELL, MT1X, TMSB4X, CCNA2, TMEM150A, NR2F2, SPMIP8, TEX46, C9orf153, HBZ, S100A11, SETD9, SUN5, PDZD2, IFI44L, H1-1, SERP2, CIMIP4, PDCL2, EGR4, C3orf22, CDRT15, CEP55, MLLT10, FBLN2, FBXO39, SIRT2, SULF1, C1orf94, IQCF3, TXN, APOE, TCEAL3, TM2D1, GPR18, TNFAIP6, TPD52L3, H3-4, CDC6, FCGRT, RPS4Y1, TGFB1I1, GCNA, CCL4, NEXN, LTBP4, SPC25, IDH2, COL6A1, RAB34, PIGH, TUBA3E, ITM2A, PCDH17, DNAJA4, TUBA4A, CBY3, PRSS37, SPATA3, ENG, SPACA7, TERB2, CYLC1, SERPINF1, CDCA8, TNP2, COL6A2, C4orf36, HLA-C, CD14, CCNY, PABPC4, MXRA8, C12orf57, NUSAP1, ESCO2, CHAF1A, GLUL, HVCN1, TBPL1, PLK1, MBD3L1, SPO11, CUTC, TUBB, NDNF, GLRX2, HEMGN, FBLN5, BRINP3, L1TD1, SCP2D1, KCTD12, NLRP1, NUPR1, ADAM7, SOX4, H2AZ1, OGN, SAMD13, DEMA1, SPMIP6, ACTG2, CD74, HYAL2, CAVIN3, TCEAL1, TSPAN16, RTCB, ZNF829, TCF3, SPAG6, H1-8, MCUB, TPPP2, RABGGTA, CTDSPL2, IZUMO2, PRR5, RORA, RPS2, HMGB4, CITED4, CCN2, PASD1, OLAH, GADD45B, AGPAT3, MSL3, SNRPC, CCDC68, CRISPLD2, SAT1, RSKR, TEX55, CALM3, TJP3, MAPK3, ATP6V1E2, AKAP14, PHF2, FHL2, PSMF1, ERGIC3, ACTB, DUT, RAE1, TUBA1B, TEKT5, GSG1, NRBP1, MRM3, NPTX2, CATSPERH, ARL6IP1, MGAT4D, SPINK2, CDCA3, DUSP5, LDHC, ACP4, DYNLT1, SMARCD3, TSSK6, PIM1, SMCP, MEIOB, GARIN1A, SIRAL1, PRDX2, ANKRD62, SYNGR4, AP1S2, CXCL8, IQCF2, CPVL, CD46, CARTPT, TXNIP, C5orf52, COX7A1, C12orf75, SMARCB1, DAW1, SHOX2, ACTRT2, PPP1CA, MMP2, ASGR1, SYCP2, MEX3B, SPMIP9, NEK2, ZBTB20, OAZ3, C1QA, KLK11, CCNI, TRMT6, CCDC112, RAD51AP2, AEBP1, ZFP36L2, DYDC1, ALOX5AP, RPL18A, NEDD1, CEP170, AIF1, BTG1, C1S, C9orf50, LRRFIP1, KLF2, ACTL7A, ZNF689, REXO1, MORN3, NFKBIB, UBQLNL, TEX35, TEX36, ZFP36L1, SRRM5, AHNAK, NR4A2, PSMB8, EFEMP2, SPTBN1, C16orf78, KPNA2, CKS2, HMGN1, COL15A1, EMP2, GLB1L, TSHZ2, CDK6, HIRIP3, RBBP4, MISFA, NUDT14, SAP25, PIWIL1, PCSK2, COL1A2, KRT17, USP11, LRRC3B, GAGE1, PKN1, SOCS3, DDAH2, AKAP4, STAT4, RPL22L1, DAB2, RNFT1, SELENOP, PTS, VCX, PRIM1, TYSND1, LYZL6, SPACA3, TP53TG5, EPCAM, PCID2, FBL, MAGEB2, SPATA22, GARIN3, OSR2, CYB5D2, PP2D1, TCEAL9, ACTL10, RAMP2, GINS2, ALG8, GRN, APOD, AKAP1, IFITM3, PRSS50, EIF4E, SNAPC2, ORMDL3, HLA-B, C4orf46, PTP4A1, DNAJB2, TMCO5A, AKR1A1, TLE5, TXNDC12, ERLN, EMILIN1, NASP, LRRC52, AFG1L, NUF2, PLTP, METTL5, IAPP, TEX264, CCIN, MAFB, HPRT1, CRLS1, RO60, S100A4, MYBL2, TIGD4, MRFAP1, UNC13C, LPAR6, CAPZA3, CIMAP1C, CAPN2, YEATS4, LYZL4, PRRX1, PPP2R2B, LGALS1, HMGA1, PRAP1, MAGEA4, PPP3R2, SLBP, C10orf120, PODN, C1orf185, AK5, TSPAN6, ISG20L2, DYNLT3, GNG2, GPRC5B, KCNMB1, PRSS55, RASD1, UBE2S, PRR30, MYH3, SPANXB1, EQTN, ESX1, MIF4GD, ACOT7, PDRG1, ISLR, CAV1, FNDC11, TPM1, SUV39H2, IRGC, BRIP1, CNTN4, RNASET2, PAQR7, PKIG, POU5F2, C20orf144, PTK7, LMO4, TES, SPPL3, PTMS, ARL3, TMEM270, GJA8, SRRT, LPIN2, FCER1G, ADAM18, RETREG1, HSPD1, ANKRD30BL, TSBP1, HSPA2, COTL1, TYROBP, SPACA9, TFAM, SERPINI1, NKX6-1, KPNB1, VWA1, ARHGAP15, AKR1B1, NPDC1, ART5, FAIM2, SESN3, RGS2, COXFA4L3, ANLN, UBE2C, CATSPERZ, GARIN5A, FXYD5, FHL1, LRTM3, LYLDT1, NUCLEOLIN, FAAP24, DPEP1, CCDC54, AARD, SURF2, IL1B, YWHAH, RNF138, DEUP1, AKAP12, HES4, ARHGDIB, FAM186A, G0S2, HLA-E, ALDH1A3, PHF8, PCCB, SMKR1, POLR2J3, G2E3, RPL39L, DYDC2, FLNA, TLE1, MTAP, CDT1, ALDH1A1, H2AP, IGFBP6, CD9, MMP20, ZFP36, SPZ1, PTCH1, CPE, WDR87, COX8A, HSPA1B, XKR3, ATF3, CETN1, SOFU1, EFCAB9, CENPF, MS4A6A, NDRG3, PIBF1, RPS11, PRXL2A, MAD2L1, C1QBP, CENPA, RASA2, LGALS3BP, UBL4B, NAE1, SLPI, KLB, KRT18, CIRBP, NOP53, NRXN1, PLCH1, LKAAEAR1, TNP1, HELLS, LECT2, CD320, GADD45G, CLGN, GPX1, CMC1, COL3A1, ESS2, C4orf17, SMS, MYL6, SLC38A7, DNAJB7, SH3BGRL3, NANOS3, NOXRED1, CCDC126, ZNF692, ZNF563, APRT, SHKBP1, MKKS, HLA-DMA, SNX6, TWSG1, IER5, TENT5A, FSCN3, ZKSCAN4, AKIRIN1, PMM1, PHGDH, GNPNAT1, DPY19L1, WDR74, PCDHB5, CTSL, RCN2, NDUFAF3, MYL9, TEX38, CTNNA2, SPMIP2, CDK20, DTHD1, APOBEC4, BAZ2B, PRAME, GYG1, CCDC89, TSPYL2, PHF7, DPT, UNG, SPACA4, CCDC86, FTMT, HNRNPH1, ITGB1, CIMAP1A, LMNB2, TRAPPC1, TUBA3D, DCAF15, LYZL1, CNN1, CALM2, COMMD4, PRC1, UTRN, CYBA, IFT172, TCEAL4, LIPJ, CENPK, CETN3, PSME1, PMAIP1, DEK, FAM81B, ITGB6, RNF151, LRP1, DMRT1, CXCL2, ATP5MC1, AKAP19, H1-7, TSPO, DPPA2, SPMIP3, PCSK1N, PRM2, CEBPD, TAGLN2, PTGDS, CXCR4, ID1, PAFAH1B3, TERF2IP, LNX1, EIF4A2, RHOC, MAP1B, PSMB9, RANGAP1, FAM120B, IFI27, DBF4, CST8, SAXO1, LGALS3, LRRC72, CDK5RAP3, RNF113B, RGS14, ENPP2, CSRP1, S100A10, IGF1, C20orf141, CALR, ECRG4, SLAIN1, TIMP3, PROK2, HIBCH, PTMA, GULP1, BCAP31, S100A8, SPATA18, COMT, FAM187B, WDR64, RIC8A, POU2AF2, TSSK4, EIF5AL1, C10orf62, PRH1, SLC51B, SFMBT1, KAT5, H4C3, RAC3, ISOC2, GRID2, SPDYA, HIP1, KLF6, SAMD4A, LAMC3, COX20, ALKAL2, DCDC2C, ACAP1, ATP6V1A, KAT7, C16orf82, RAB31, ANKEF1, TMEM45A, ASRGL1, GCC2, MYC, TIMP2, OSBPL10, ENHO, LSM2, MFAP3L, UBE2J1, CCDC179, IGFBP7, MFAP4, CCDC42, SPATA25, CYLC2, KDM5B, C19orf84, DCUN1D1, SPATA46, SPANXN5, INMT, MEGF11, TEX44, SBDS, TMCO2, GOLM1, GAGE2A, ACTRT3, GOLGB1, HMGN2, CALM1, YWHAZ, NENF, PKM, SH3BP5, HLA-DPA1, PDLIM4, SMC3, DCN, SMDT1, SRGN, CA9, PEBP1, DSN1, KLF4, LRRC18, CSTF1, GNG11, BCKDHB, SPEM2, PRDX1, HMGB2, TEX26, IGLL1, CAST, C2orf92, TNIP2, GTSF1L, OTUB2, DHRS9, LDHB, ADIRF, DNAJB8, SPATA20, GOLGA6L2, CCP110, TOP2A, DNAJC4, SAR1B, TUBA1A, RAB21, RTKN2, MTX2, DGCR6, TMEM14B, POTEC, CCL4L2, CUL9, TEKTIP1, CLSPN, HLA-A, CABS1, OVOL1, DNAJC5B, RNF125, MNDA, MYH11, SMC1B, TEX12, ITIH4, CCDC106, ANXA1, TEX29, DMC1, SH3RF2, SPSB4, PLAC9, SPATA12, RPSA, SMOC2, PTN, TAGLN, FAM78A, CXCL16, CLDN5, E2F1, SRP9, SPATS1, CTNNA3, FN1, RAD51, DND1, KLF17, CCNA1, PRM3, PDLIM3, FXYD6, RGS1, KRT72, CAV2, GPX4, CCL3, LDHAL6B, SLC2A14, SDF2L1, PFN1, GPI, HENMT1, ACTL9, SPACA1, SLC2A5, TKTL1, TRAPPC8, TMEM31, PSMA8, RPL10A, ZNF677, DNAAF6, ANKRD18A, JUNB, ETNK1, NEBL, GSTP1, SFRP4, TSSK3, C19orf18, RFX4, SELENOH, KIF5C, FAM24A, TNS1, FAM209B, MBD1, VCX3B, C6orf163, CIMAP1B, UTF1, ZCWPW1, FREY1, VCAN, C9orf57, RNF217, ABCB1, CAPN11, DNAAF8, RPL10, SOX18, MACROD1, CD55, PROCA1, HSPB1, TP53I11, POLR2E, ZBTB32, SNW1, LSM5, MYLK, CD63, ANKRD30B, EID3, GARIN1B, RARRES2, CEP126, FMR1NB, DEFB119, HSP90AB1, TMEM215, PHOSPHO1, EIF2B2, ACTG1, FAM135B, BUD23, KNL1, RPL18, FKBP6, CFD, LMOD1, BAG1, RNF20, CNTRL, ANP32B, TNNT1, SLFNL1, ANKRD36, MAGED2, FTH1, MCOLN2, ZNF280B, ADAM2, SPMIP10, CCDC70, TMEM205, SSPN, INSR, TKTL2, CCSER2, VPS8, RPLP1, TUBA3C, PKIB, PDGFRB, ARPC1B, TPM2, ST6GALNAC2, CD81, CA10, NDUFA13, PGRMC1, ERICH2, CFAP96, SELENOT, SLC25A41, TFDP2, SIRPG, SPEM1, IQCF1, MS4A6E, CCT8L2, SLC35D1, SPATA31F3, ABRA, PCP2, IER2, HLA-DRB1, NME4, SIX1, IFITM2, CDKN3, VCX3A, ZNF683, SGK1, CDKN1A, C1orf87, MRPL34, MSN, FSTL1, OIP5, IGFBP2, CBY2, A2M, PPP1R14A, CLDND2, CEP295NL, FNDC8, AURKA, DDIT4, C1R, TM4SF1, VIM, IGFBP4, SCML1, SAYSD1, PNRC1, LIN7B, ZC2HC1C, CFAP97D1, ARRDC5, SPATA32, MXD4, ART3, CAVIN1, CDH18, BEX3, TPRG1, UGT3A1, RUNX2, RANBP1, TRIM42, TUBA1C, TIMP1, LEMD1, CYC1, KPNA5, BST2, ATIC, LAPTM4B, REXO2, RPL39, IFT74, MYH9, CTCFL, NFKBIZ, SLC25A5, AKR1C1, SPMAP1, FAM229A, PPP1CB, TBL2, ID2, RPL9, CT83, TCL1A, MTRFR, LY6K, CLU, SCN3A, FARP1, RGCC, SERPING1, ABCA10, GPR85, YWHAB, IQGAP2, PINK1, KIF2B, IER3, RPL7A, FNDC4, RNF133, DPEP3, C3orf62, DYRK4, RNASE1, DUSP1, SPDYE3, SQLE, BTG2, MEX3C, ARFGEF3, EPSTI1, RHOB, TMEM210, OVOL2, CIAPIN1, CCDC91, MS4A5, SPAM1, CCDC85B, MAN1A1, HLA-DPB1, CCN1, CDK1, HLA-DRA, STK17A, ZNF222, CIB4, PAGE1, OXCT2, TYMS, GAMT, HSPA1A, SCOC, ITM2B, ABCA8, ZPBP2, PDLIM2, BOLL, REEP6, SPANXD, SPARCL1, ANKRD18B, SPINT2, DHFR, KLF5, CLPB, COL1A1, PENK, BANF2, TPT1, SPACDR, REEP4, FAM9C, ASB17, CTHRC1, LPGAT1, SLC25A19, C11orf96, AZU1, TMPRSS12, ACTA2, C20orf173, LSM7, SCT, LRRD1, LAPTM5, IRF1, SLC25A31, RMI2, OLFML2B, TEX101, CIMAP1D, RNF175, METAP1, PLAC8L1, SWI5, RPS19, LELP1, PRM1, ASB9, TRDN, CYBRD1, TSC22D3, ZNF428, ANKRD31, CCDC80, TRABD2A, MARCKSL1, MKI67, IGF2, LY6E, LSM14B, PIWIL4, DIAPH3, CALD1, GARIN4, CFAP91, RGMA, GADD45A, RPS4X, RFTN2, DPH7, RHOXF1, CSTB, TRIM17, TTLL2, DHRS3, ANXA11, CARHSP1, DLK1, NDRG2, FHL5, BGN, ACRV1, CCDC159, EEF2KMT, PAGE2, COPRS, APOC1, ID3, BTG3, JUN, NEIL2, PPP1R15A, MGP, NEFM, HSP90AA1, PLIN3, IRF2BPL, EEF1A1, VPS45, FAM9B, IMPA1, TMEM243, BPIFA3, GOLGA4, MT2A, SSR2, CCDC102B, ATP2B1, STK31, SIGIRR, GARIN6, EIF4H, GAPDHS, CRISP2, CLPTM1L, STPG3, TIMD4, ANGPTL1, VAMP5, HNRNPA2B1, SLC25A44, PKHD1, BAX, MRPL43, PFN3, FAM174A, EGR1, ST3GAL4, GSN, SELENOS, ASH2L, PRKAB1, HLA-DQA1, F3, TPTE, BEND2

Column: 41598_2021_98267_MOESM5_ESM.xlsx-Sheet1-Unnamed_1
Caption: spermatocyte and spermatid cells were evaluated, using BC between related modules (Fig. S7A, Table **S4**)  Supplementary Information 5
Genes (791): BCAT1, GJA8, MMP20, SCD, CSTF1, SFMBT1, DNAI1, DEUP1, SMKR1, DYDC1, DYDC2, TP53I11, PCDHB14, ACTRT2, MCF2L2, PPP1R17, AFG1L, GPI, CRLS1, SLC51B, MORN3, CCDC80, TIMD4, DHRS3, ADAM18, ARFGEF3, UBE2C, CIMAP1D, CIAPIN1, CBY3, RO60, DEMA1, LYZL6, ZNF563, SPDYE3, CCDC185, ZKSCAN4, SPMIP10, TMCO5A, UBQLNL, SSR2, PRSS37, SUV39H2, MCOLN2, TRAPPC8, TEX35, ANKRD36, CCDC159, TUBA3D, MTX2, EIF5AL1, NCAPH, DIXDC1, AKAP12, SIRT2, ZBTB1, TMCO2, TYMS, ABCB1, CUL9, GLUL, ARL3, SPATA12, SH3BP5, FBXO43, ANKRD30B, FAM229A, SRD5A2, TMEM215, SPANXN3, RNFT1, POTEC, CDCA3, C5orf52, LNX1, XKR3, CAST, TRIM17, HMGN1, NUSAP1, C16orf78, PRM2, TFPI, ANKEF1, TPR, FAM170B, CCDC126, PKHD1, TUBA4A, DNAJB2, CFAP126, ZC2HC1C, YPEL4, B3GALT4, OLFML2B, RETREG1, TJP3, C2orf92, PGBDF, CDH18, RANBP1, C1orf87, SPEM1, ETNK1, POLR2E, NEFM, FUNDC2, CLU, AGPAT3, PAQR5, FARP1, PENK, CIMAP1B, SPATA22, IMPA1, TSSK3, RFTN2, PRSS55, MEX3B, TANGO6, PIBF1, CKS2, LRRC72, PDCL2, LAMA4, SAXO5, DCDC2C, CA10, CD37, GARIN1A, KLF17, SLC25A31, SYCP2, COPRS, CTDSPL2, MLLT10, FKBP6, LYZL4, SPMIP9, MISFA, PRR30, OXCT2, CCNY, ABCC3, SPATA3, EFCAB3, CEP295NL, RNF138, TEX29, TES, SPACA4, CALM2, SPATA31F1, CEP55, SPMAP1, SGK1, CFAP96, CAPN11, TYR, GATA6, KPNB1, SOFU1, MYH3, YWHAZ, WFDC11, NEDD1, CCN6, TNP1, SPACA9, IZUMO2, BIRC5, ARRDC5, CD320, KRT15, SIRT1, CNTN4, TWSG1, CDKN2D, ANKRD62, TUBB4B, ACTL10, SLC2A14, CIMIP4, NOXRED1, CDKN3, SIRAL1, REM2, SRP9, C3orf22, CFAP97D1, NDUFAF3, ACTRT3, RNF175, PCCB, KLB, TMPRSS12, CEP126, MEX3C, SAYSD1, DGCR6, FAM78A, GLB1L, TP53TG5, TEKT5, NUF2, DEPDC1B, POU5F2, PRC1, ABCA10, SAXO1, CEP170, C9orf50, PFN3, PDRG1, SPACA7, MAMDC2, SLFNL1, ZMYND10, SCN3A, AKAP1, HOXA7, C5orf46, DHFR, H2AP, COMMD4, PPP1CB, GSG1, KLK5, REEP6, PSMF1, TERB2, CBY2, GARIN3, CT83, TSSK6, H1-7, DHRS9, RIC8A, HEMGN, KIF5C, HIBCH, ANKRD7, TSBP1, LYZL1, TIMP2, ARID2, DNAAF6, PINK1, DCUN1D1, GPX4, SLPI, YEATS4, FAM24A, ORMDL3, METAP1, RGCC, SMOX, PTP4A1, ASGR1, PP2D1, NLRP1, TTLL2, CIMIP2A, CYLC2, MBD1, RNPEP, G0S2, C22orf31, BPIFA3, NEBL, SPATA18, SLC25A44, TMEM205, LKAAEAR1, ERLN, TEX36, ZNF683, PPP3R2, BOLL, CCDC57, CCIN, LRTM3, TGM7, C20orf173, DMRTB1, CAPN2, EIF4E, AURKA, AKAP14, CDK20, LELP1, PCDHB2, SIRPG, PROK2, NKX6-1, FBL, FSCN3, ACTL7A, CCDC68, SPANXD, DAW1, LRRC52, CLGN, SERP2, MKKS, BTG1, DNAJB8, GLIPR1L1, ITIH4, RNF20, TBPL1, ASRGL1, LPGAT1, GTSF1L, TM2D1, MFAP3L, IQCF2, TMEM243, LEMD1, FAM187B, CFAP276, GARIN4, CLPB, ZNF222, RACGAP1, REXO2, HBZ, ISG20L2, TLR3, SLAIN1, ZNF692, GARIN1B, C20orf141, EFEMP2, CCDC179, SBDS, GRID2, DNAJC5B, CCDC54, TIGD4, CTNNA2, HJURP, RASSF1, MGAT4D, STK17A, ADIG, ERICH2, POU2AF2, LECT2, ASB5, FHL5, KIF2B, SMCP, C9orf57, ATP6V1A, RFX4, HORMAD1, HIP1, CDRT15, FTMT, PLK1, CDHR2, SLC38A7, PMM1, TSPAN16, ADAMTS17, C16orf82, MRPL34, AKIRIN1, BCKDHB, DHRS4, LYAR, SOX18, GAPDHS, BAG1, IQGAP2, LHX6, SPATS1, AGT, CENPF, GYG1, SETD9, SLC25A41, CDK6, CDK5RAP3, SPACDR, H2AZ1, ALKAL2, CARTPT, RNF133, IQCF6, TMEM210, WDR64, PRH1, NEK2, ZNF829, CCDC70, SNX31, UBQLN3, TFAM, HSP90AA1, POLR1B, NDUFA13, SFXN3, ADAM2, PCID2, ESS2, PROCA1, RAE1, RAD51, DYRK4, KLF5, CABS1, LRRD1, MS4A14, CSNK1G2, FAM216A, KAT7, FREY1, RNF148, FAM135B, CXCL16, WSCD1, MRFAP1, IQCF3, OLAH, C4orf36, CCT8L2, VPS45, SHOX2, SNW1, GOLGA6L2, MSMP, RBBP4, FABP12, EEF2KMT, NAPSA, TSPAN6, NDRG3, CAPZA3, C9orf153, RANGAP1, SESN3, TFDP2, TYSND1, IFT172, TEX26, PHF7, SPANXN2, VPS8, ZNF677, GNG2, TMEM31, FAAP24, TUBA3E, GPR85, CCSER2, PLCH1, TBL2, TM7SF3, FAM209B, GARIN6, LMNB2, ART3, SPATA19, ZBTB20, RNF217, KAT5, COL9A3, CATSPERH, ANKRD30BL, TEX38, SPMIP3, PKIB, OSBPL10, RPL39L, STK31, CES1, BRIP1, LIPJ, STAT4, PTK7, DYNLT3, C6orf163, ATP6V1E2, G2E3, ZNF689, FAM81B, KDM5B, SPMIP8, SPATA31D4, PDZD2, SPINK2, SPANXB1, SCOC, FNDC8, EID3, LRRC18, DCAF15, TPRG1, NFKBIB, REEP4, CALR, TKTL2, TEX44, CCDC112, SCD5, LPAR6, EPSTI1, ASH2L, MTAP, SLC22A14, TMEM225B, BNIP1, SPEM2, ARHGAP15, SULF1, DBF4, GOLGA4, ALG8, TMEM270, ZMIZ1, SAR1B, LYZL2, CCDC102B, ITGB6, LMO1, PRKAB1, SWI5, KLF4, ACTG1, SPZ1, KLK11, SLC35D1, TSSK4, CCDC86, TPTE, EQTN, CKMT2, SPACA1, C4orf17, MFSD6L, NALF1, ABRA, TRABD2A, CUTC, IQCF1, SPMIP6, EIF5B, SYNGR4, PLN, ANKRD30A, RNF125, HMGB4, DPY19L1, CDKN1C, OVOL1, CST8, CALM3, CETN1, PLAC8L1, ACSBG2, SPANXN5, TXNDC12, SPATA32, CYLC1, NDNF, DTHD1, CLCNKB, CARHSP1, WRN, UBE2J1, SETX, FAM186A, TRDN, ACSL1, ANKRD18B, UTRN, SH3RF2, C1orf185, ZBTB32, SPMIP2, PCDH17, SQLE, RSKR, SPACA3, C10orf120, CNN1, CIB4, ACRV1, BAZ2B, SMDT1, OR4M1, RDH8, WDR87, PCSK2, PCP2, DNAJC4, MEGF11, RNF151, SAMD4A, CITED4, SOX2, HPCA, CCP110, FAIM2, PHOSPHO1, SPAG6, TUBA3C, SPDYA, CCDC42, FNDC11, TEX55, PCDHB5, IGLL1, C19orf18, PKIG, RUNX2, ACP4, LDHC, HSPA2, S100A8, SPATA20, TOE1, RCN2, PHACTR1, C1orf94, ADGRG1, C2orf66, SPATA46, MS4A6E, TPX2, STPG3, SPAM1, PRM1, ZNF331, SCP2D1, SNRPC, MRPL43, ENPP2, DNAJA4, DNAAF8, TMEM45A, DSN1, SELENOS, RTKN2, ECRG4, PAQR7, IRGC, ISG20, ART5, CA2, C10orf62, C20orf144, CIMAP1C, GOLM1, BANF2, TRIM42, CMC1, POM121L12, EIF2B2, TEX46, MRPS9, AHCYL2, CYB5D2, C4orf46, TEX264, LDHAL6B, ACADL, FBXO39, KPNA5, PSMA8, LYLDT1, ELL, ANKRD18A, DNAJB7, ZNRF4, EIF4H, SPPL3, RNF113B, PRRX1, COXFA4L3, UBL4B, OVOL2, TSPAN1, KPNA2, EXD2, LOX, UNC13C, LRRC39, SPATA25, ACAP1, ST6GALNAC2, FAM174A, MOXD1, TMEM150A, GPR18, ANLN, PPP2R2B, GNPNAT1, CXorf65, CATSPERZ, MRM3, FAM120B, SRRM5, ASB17, TP53I13, H1-8, C3orf62, HECW1, AARD, IFT74, LRRC3B, PEBP1, CCNA1, UGT3A1, AKAP4, FAM209A, TNFAIP6, CTNNA3, CETN3, GPRC5B, GLRX2, HVCN1, CELA3B, CD55, TPPP2, TIAM2, PRSS58, CLDND2, MBD3L1, KRT72, IAPP, RASA2, DIAPH3, NMNAT2, CERS3, OIP5, TEKTIP1, SPATA31F3, AKAP19, CRISP2, BRINP3, ACTL9, TPD52L3, CD46, UBE2S, CCDC89, WDR74, TMEM190, XYLT2, PRM3, RASGEF1C, SPMIP5, CIMAP1A, LSM14B, RORA, PLIN3, MS4A5, CAVIN3, SUN5, PIWIL1, CA9, CFAP91, TNP2, DYNLT1, MAN1A1, SLC25A19, RAB21, SPSB4, HIRIP3, TXNDC2, CDK1, ZPBP2, PHF2, FNDC4, GULP1, CCDC91, CNTRL, SLC2A5, REXO1, SPINT2, OAZ3, NRXN1, ADAM7, GARIN5A, OTUB2, EFCAB9, APOBEC4, ISOC2, FYB2
